Paper: PMC3500627
Source: Rummagene, which extracts columns of genes from supplementary tables. Genes are given as human symbols even where the study used another organism, and not in the table's order.

Column: v1.xml-Table_1-Protein1
Genes (12): TFAM PARP1 WRN FEN1 TOMM20 XPA MCM10 RAD51 EP300 APEX1 BLM TERF1
